Paper: PMC3595199
Source: Rummagene, which extracts columns of genes from supplementary tables. Genes are given as human symbols even where the study used another organism, and not in the table's order.

Column: v1.xml-Table_1-Surface_marker; v1.xml-Table_3-Umbilical_cord_blood; v1.xml-Table_4-Maternal_blood
Genes (7): CD14, CEACAM8, FCGR1A, FCGR3B, FUT4, ITGB2, SELL
